Paper: PMC12496168
Source: Rummagene, which extracts columns of genes from supplementary tables. Genes are given as human symbols even where the study used another organism, and not in the table's order.

Column: main.nxml-Table_3-python3_createRank_py_-bi_mutation_-stud_kich_-inter_IPR036236_-mi_1_-pub_20; main.nxml-Table_3-Unnamed_1
Genes (5): ZNF676, ZNF799, ZNF814, ZNF831, ZNF98

Column: main.nxml-Table_4-python3_createRank_py_-cath_2_60_-xlowstud_300_-xbiostud_ccle_-tr_0_03_-bi_gene-disease_expression_CNA
Genes (10): CSMD1, CSMD3, FANK1, FER1L6, IGSF10, INHBC, PKHD1L1, TBX4, TMIGD1, TRIM51
